Source: Rummagene, which extracts columns of genes from supplementary tables. Genes are given as human symbols even where the study used another organism, and not in the table's order.

Genes (20): ABCA7, APOE, BIN1, CASS4, CD2AP, CD33, CELF1, CLU, CR1, EPHA1, FERMT2, HR, INPP5D, MEF2C, MS4A6A, NME8, PICALM, PTK2B, SORL1, ZCWPW1
Column: v1.xml-Table_3-Gene

Paper: PMC5554082
